Paper: PMC6755301
Source: Rummagene, which extracts columns of genes from supplementary tables. Genes are given as human symbols even where the study used another organism, and not in the table's order.

Column: 9526725.f1.xlsx-TableS1-Unnamed_1
Caption: Supplementary Table S1: list of differential markers before and following AAE load. Supplementary Table S2: KEGG pathways related to oxidative and inflammatory stresses identified by AAE load. Supplementary Table S3: list of the differentially expressed genes and metabolites that best describe transcriptomic changes after KBR intervention with or without AAE load. Supplementary Table S4: correlations (≥0.7 or ≤-0.7) among differential markers after KBR intervention under no and AAE load. Supplementary Table S5: KEGG pathways related to oxidative stress after KBR intervention with and without AAE load  Click here for additional data file
Genes (83): H3C12 OR10AD1 RUNX1T1 GOSR2 TMEM98 TVP23C-CDRT4 FOS POC1B-GALNT4 MAG COL24A1 TRIM45 CKMT2 ADAM28 IGF2 SYCE2 NGFR MEX3A KCNK1 STARD13 CIMIP5 B4GALNT4 EREG PCDHGC5 TSPAN16 SAMD11 TBC1D3G SDK1 PDE6C DNALI1 MUC20 TNXB CC2D2A PCDH17 NODAL MUC16 CLXN ERFE FOSB GABRB2 SIGLEC14 EML1 OSCP1 KCTD19 SFT2D3 RHPN2 CKLF-CMTM1 RPSA2 HMGA2 PRH1 CDO1 DAB1 IL10 LY75-CD302 GPLD1 SLC1A2 NPB PCDHB2 ABCB11 PGLYRP2 FGD5 TAS1R1 HOXA3 EGFL6 TMPRSS11E POU1F1 RIBC2 WTIP WNT5A CENPS-CORT MKRN3 KAZALD1 TAS2R31 WSCD2 ERCC6L MOG CPNE7 CCDC181 DGKI TENM4 NBPF11 INS-IGF2 DES ANKRD29

Column: 9526725.f1.xlsx-TableS1-Unnamed_4
Genes (79): ABCB11 POU1F1 DGKI DAB1 COL24A1 MAG CC2D2A FOSB TAS2R31 TAS1R1 CENPS-CORT EGFL6 ANKRD29 RHPN2 ADAM28 MEX3A STARD13 TSPAN16 RIBC2 TENM4 NGFR INS-IGF2 MUC20 TMPRSS11E DNALI1 CKMT2 TNXB B4GALNT4 SYCE2 SFT2D3 SAMD11 FOS PCDH17 MUC16 CKLF-CMTM1 DES PDE6C EREG MOG KAZALD1 NODAL GPLD1 PGLYRP2 TVP23C-CDRT4 PCDHB2 SIGLEC14 GABRB2 CLXN PCDHGC5 SLC1A2 OR10AD1 NPB IGF2 TMEM98 H3C12 RUNX1T1 LY75-CD302 WTIP CPNE7 ERFE WSCD2 IL10 KCNK1 EML1 PRH1 TRIM45 OSCP1 KCTD19 POC1B-GALNT4 HMGA2 HOXA3 CIMIP5 MKRN3 SDK1 CCDC181 CDO1 FGD5 WNT5A ERCC6L

Column: 9526725.f1.xlsx-TableS2-Unnamed_1
Genes (11): WNT5A FOS EREG FOSB IL6 IGF2 PDE6C CAT NGFR ABCB11 CKMT2

Column: 9526725.f1.xlsx-TableS3-Unnamed_1
Genes (196): HGD TOMM5 RPS8 CD52 RPL35 RBX1 SLC60A1 ACKR1 TMLHE RGS10 JUP HK3 TXNDC17 GZMA ST3GAL4 OSBP2 ANK1 CCNB3 ATG10 ATP5F1E HECW2 HOPX JSRP1 PPT2 MIMS2 CKS2 IL15 MED31 CENPQ TRIAP1 FBXO4 RPS29 CA4 TSLIG1 TMEM256 DMTN C1orf21 HBD HSCB AK2 LSM1 OVCA2 LSM5 CD69 TPT1 NT5M ENO3 EPS8 ERC1 MTCP1 RPL41 RPS15A RPL5 TPGS2 ZNF22 ARG1 CMSS1 SLC37A3 HDGFL3 RPS18 C1orf167 ZNF525 PPIA MCEMP1 PFKFB3 CXCL8 CCNE2 PSPH FUNDC2 KLRC1 RPS14 KLRF1 RPS10 VPS9D1 DAAM1 EGFL8 SMKR1 LPAR1 MRPL15 GASK1B COMMD6 CRLS1 PET100 KLRD1 PLEK2 ESPN XCL1 DNAJC25-GNG10 IL4 SGK3 ANKH GIPR RPL30 CEP70 KLRC2 BBOF1 CLEC9A HHIPL2 FGFBP2 COA8 EEF1E1 XCL2 MOB4 MYOM2 RUFY4 TTLL10 RPS13 PIPOX GYPC COX7B FAN1 CD3D GPR27 EFNA5 CDC34 ARHGEF18 TRPA1 PBX1 HP RPS3A YEATS4 ZDHHC19 UBL5 NR4A1 RPS21 NTAQ1 SELENOK MRPL40 FOSB RPL39 CFB LRWD1 GEMIN6 OPTN NDUFAF2 TUBB2A SHD ZNF578 SLC35E2B CCDC122 ST3GAL3 ZBTB16 CKS1B SAPCD1 PROK2 LRMDA MTX2 TMOD1 MYL4 TOMM6 UFSP2 STRADB GNAO1 GPR84 NAT1 PFDN5 RPL35A CHTF8 NHERF4 RPS6 ZNF585A RFX1 RILP SVBP H4C8 CHCHD6 AHSP BCL2L15 MAP3K7CL COXFA4 AKAP6 AKR1C3 ITGA3 KRT1 CACNA2D4 OSM CMC1 MRPL36 TLR5 ZBTB1 RPL27 ZWILCH KLRB1 POLR2J2 ZNF790 TESC CD14 ZNF519 RPS27 VSIG10 PLLP CCDC167 BAG1 RENBP RPL27A C3

Column: 9526725.f1.xlsx-TableS4-Unnamed_2
Genes (20): IL4 H4C8 UFSP2 CACNA2D4 CFB KLRC1 TRPA1 ESPN SLC60A1 TSLIG1 TLR5 DNAJC25-GNG10 TMOD1 KLRF1 TTLL10 ZNF790 AK2 LPAR1 HECW2 NT5M

Column: 9526725.f1.xlsx-TableS5-Unnamed_2
Genes (11): H4C8 CFB CACNA2D4 AK2 IL4 IL6 NT5M KLRC1 LPAR1 TLR5 TRPA1
